Paper: PMC10273062
Source: Rummagene, which extracts columns of genes from supplementary tables. Genes are given as human symbols even where the study used another organism, and not in the table's order.

Column: JCMM-27-1708-s001.xlsx-Sheet_1-Only_CESC
Caption: As shown in Figure 1A and Table **S1**  Table S1:  Click here for additional data file
Genes (540): A3GALT2 ABCA13 ABCA7 ABCC11 ABTB3 ACBD7 ACP3 ACP7 ADGRD2 ADGRF1 ADGRG5 ADGRV1 ADH7 ADRB1 ADTRP AIM2 AKR7A3 ALOX12B ALOX15 ALOX15B ALOXE3 ANKRD18A ANKRD18B ANKRD2 ANO9 ANXA8 ANXA8L1 APOBEC3A APOBEC3B APOC2 AQP3 ARHGAP11A ARHGAP8 ARHGEF16 ARL14 ARSF ATAD2 ATP13A5 ATP6V0D2 B3GNT4 BAIAP2L1 BBOX1 BCL11B BCL2L10 BCL2L2-PABPN1 BICDL1 BLNK BMAL2 BNC1 BNIPL BORA BRCA1 BRCA2 BRIP1 BRME1 C10orf67 C12orf56 C1orf116 C1orf74 C2CD4D C3orf52 C6orf132 CAGE1 CAPN14 CAPNS2 CARD14 CBLC CBY2 CCDC150 CCDC177 CCNA2 CCNE2 CCNF CCNI2 CDC42BPG CDC7 CDCA7 CDCP1 CDHR2 CDKN2B CEL CELSR2 CELSR3 CENPE CENPI CENPK CERS3 CFAP144 CFAP20DC CGN CHI3L1 CHIT1 CHMP4C CHRNB4 CIMAP2 CIP2A CKMT1A CLEC2A CLIC3 CLMB CNFN CNGB1 CNKSR1 COL17A1 COL7A1 COX6B2 COXFA4L3 CPNE7 CREG2 CRYBG1 CSF2 CST6 CSTA CTAGE4 CTAGE9 CWH43 CXCL13 CYP27B1 CYP2J2 CYP2S1 CYP4F11 CYP4F3 CYP4F8 CYP4Z1 CYSRT1 DAPL1 DDIAS DDN DEPDC7 DHCR24 DISP3 DLEU7 DMRT2 DNA2 DNAH11 DNAH3 DNAH5 DPF1 DRAXIN DSC2 DSC3 DSG1 DSG2 DSP DUOX1 DUOX2 DUOXA1 ECT2 EDARADD EHF ELOVL3 EME1 EN2 EPGN EPHA1 EPHA10 EPHX3 EPN3 ERVMER34-1 ESRP2 EVPL EVPLL EXD1 EZH2 F2RL1 FABP5 FADS6 FAM111B FAM222A FANCA FANCB FANCD2 FANCD2OS FANCI FAT2 FBXL16 FBXW10B FBXW12 FEN1 FERMT1 FETUB FFAR4 FGF11 FGFR3 FGG FKBP6 FOXD1 FOXE3 FOXN1 FOXQ1 FRMD5 FRMPD2 GABRE GABRP GAD2 GAST GATA3 GBP5 GBP6 GCSAM GEN1 GINS4 GJB3 GJB6 GPA33 GPR19 GPRIN1 GPRIN2 GRAMD2A GRB14 GRB7 GREP1 GRHL1 GRHL2 GRP GUCY2D GZMB H1-4 H2AC11 H2BC11 H2BC18 H2BC4 H2BC8 H4C14 HAP1 HAS3 HCAR2 HCAR3 HELLS HEPHL1 HES2 HLA-DQA2 HLA-DQB2 HMSD HOOK1 HOXA1 HOXB1 HPDL HR HRK HROB HS3ST6 HSPA4L IDO2 IFNE IFNG IGSF3 IL12RB2 IL1A IL1RN IL20RB IL21R IL22RA1 IL23A IL31RA IL32 IL36A IL37 IL40 IRF6 IRX2 IRX4 IRX5 ITGA2 ITGB6 ITIH6 ITLN2 ITPR3 KASH5 KCNA7 KCNC3 KCNG3 KCNK13 KDF1 KIAA1549L KIF23 KIR2DL4 KLF1 KLF5 KLHDC7B KLHL35 KLK13 KLK6 KLRF2 KNTC1 KPNA7 KRT13 KRT19 KRT4 KRT74 KRT80 KRT81 KRT86 KRT9 KRTDAP KSR2 LAIR2 LAMC2 LAMP3 LCE1C LDHC LGALS9B LGALS9C LIPH LPAR3 LPAR5 LRRC8E LTA LTB4R LTB4R2 LY6G6C LY6K LYPD3 LYPD5 MAB21L3 MAJIN MAP3K9 MAPK13 MARVELD3 MCIDAS MCM4 MEP1A MIP MKRN2OS MMP11 MMP3 MOCOS MREG MRLN MROH6 MST1R MUC15 MYB MYCL MYH15 MYO3A NECTIN1 NEFH NEURL3 NHERF1 NHLH2 NIPAL1 NKPD1 NLRP2 NOD2 NRG4 NTF4 NUAK2 NWD1 OAS1 OAS2 OAS3 OASL OCLN OLR1 OTOP3 OVOL3 PABPC1L PAK6 PAQR4 PAX5 PCP2 PERP PIF1 PKD2L1 PKP3 PLA2G4D PLA2G4E PLA2G7 PLAU PLCH2 PLCXD2 PLEK2 PLEKHG6 PLEKHH1 PLEKHN1 PLK4 PMAIP1 PNPLA1 PNPLA3 POF1B POLE2 POU2AF2 POU2F3 PPP1R13L PRAC1 PRC1 PRODH PROM2 PRRG4 PRSS21 PRSS27 PSG4 PTPRZ1 RAB19 RAB27B RAB3B RACGAP1 RAD51AP2 RAET1E RAET1G RAPGEFL1 RASEF RASSF10 RBBP8NL RDH12 RGS20 RGS9BP RHBDL2 RNASE7 RNF222 RNF225 RTKN2 RUFY4 RUMY1 RUMY2 RUMY4 RYR1 S1PR5 SACK1A SACK1B SACK1F SALL4 SCD SERPINB11 SERPINB2 SERPINB4 SH2D3A SH3RF2 SHOC1 SLC12A8 SLC1A3 SLC26A9 SLC27A2 SLC28A3 SLC2A1 SLC34A1 SLC37A2 SLC39A2 SLC44A5 SLC47A2 SLC52A1 SLC6A11 SLFN13 SMC1B SMC4 SMCO2 SMIM45 SOWAHB SOX30 SP9 SPAG17 SPATA32 SPRR2F SPRR4 SPTSSB SSTR5 ST6GALNAC2 ST8SIA2 STEAP1B STIL STK31 STON2 STRC STRIP2 STX19 STYK1 SULT1E1 SYCE2 SYCP2 SYT12 SYTL1 TACSTD2 TBR1 TBX4 TCHH TCP11 TDRD5 TESMIN TEX101 TGFA TGM1 THEM5 TICRR TIMELESS TINCR TLCD3B TM4SF19 TM4SF5 TMEM154 TMEM171 TMEM184A TMEM238 TMEM40 TMEM45B TMEM52B TMEM63C TMEM79 TMPRSS11A TMPRSS11B TMPRSS11F TMPRSS7 TNF TNNI2 TNNT2 TNS4 TONSL TP53AIP1 TP63 TP73 TRIM29 TRIM7 TRPV3 TRPV4 TRPV6 TSACC TSTD1 TTC22 TYMP UCN2 UGT1A10 UGT1A7 ULBP2 ULBP3 UMODL1 VSNL1 WDR62 WDR76 WFDC5 WNK4 WNT3A WNT7B WNT8B XRCC2 YBX2 ZFR2 ZNF296 ZNF367 ZNF488 ZNF683

Column: JCMM-27-1708-s001.xlsx-Sheet_1-Only_UCS
Caption: As shown in Figure 1A and Table **S1**  Table S1:  Click here for additional data file
Genes (104): AGR2 AP1M2 APBA2 APLP1 APOE ARL4C BMP7 C19orf33 CACNG4 CAMSAP3 CBX2 CD24 CDH2 CERS1 CHEK1 CHODL CLDN3 CLDN7 CLUL1 COL9A3 CRABP2 CRISPLD1 CTHRC1 CXCL14 DLK1 DLX5 DLX6 DNAH14 EDN3 ELF3 ENC1 EPCAM EPHB2 ESM1 ESPN ETV4 EYA1 FOLR1 FSCN1 FSD1 GAL GALNT14 GPC3 HMGB3 IDO1 IGF2 IL4I1 KAZALD1 KPNA2 KRT18 KRT7 KRT8 LAMP5 LGR5 LYPD6B MAP2K6 MDFI MEST MEX3A MT1F MTFP1 MYL11 MYOG NICOL1 NPTX2 PAFAH1B3 PEG10 PLEKHG4B PNMA3 PPP1R1B PROM1 PYCR1 RAP1GAP RCOR2 S100A1 SCX SERINC2 SEZ6L2 SHISA2 SLC12A5 SLC25A10 SLC29A4 SLC34A2 SLPI SMIM22 SOSTDC1 SPINT1 SPINT2 SPTBN2 ST14 STRA6 TMSB15A TMT1B TNNI1 TSPAN33 TUBB2B UBE2S UCHL1 UCP2 VTCN1 WFDC2 WIF1 WWC1 ZACN

Column: JCMM-27-1708-s001.xlsx-Sheet_1-BRCA_AND_CESC_NOT_UCEC_NOT_UCS
Caption: As shown in Figure 1A and Table **S1**  Table S1:  Click here for additional data file
Genes (35): A2ML1 ADGRF4 ATP1A3 CAMK2N2 CCNP CD1A CHRNA9 CNIH2 CRYBA2 CXCL10 CXCL11 CXCL9 E2F8 EMX1 GABRA3 GABRQ GJB2 H1-3 H4C5 ITPKA MMP10 NGB NT5DC4 PAX7 PGLYRP4 PLAC1 PSAPL1 RDM1 SOX2 SYNGR3 SYNGR4 TCF24 TDO2 TFR2 TMEM270

Column: JCMM-27-1708-s001.xlsx-Sheet_1-BRCA_AND_UCEC_NOT_CESC_NOT_UCS
Caption: As shown in Figure 1A and Table **S1**  Table S1:  Click here for additional data file
Genes (74): ACTL8 ALPP BPIFA1 BPIFB6 CDC20B CDK5R2 CEACAM5 CFHR4 CGA CHGA CLPSL2 CNGA2 COX7B2 CPLX2 CSAG2 CST1 CST2 CST4 CSTL1 CT45A1 CT45A10 CT83 DEFB126 DMRT1 EEF1A2 EPHA8 ERVV-2 FGF21 FOXG1 GABRG2 GLYATL3 H2AC4 H3C11 H3C4 H3Y1 H4C1 HMX3 HOXC12 IL19 INSM1 ITIH1 KLHL1 LHFPL5 LIN28A LIN28B LRTM2 LYZL2 MAFA MAGEA10 MAGEA3 MAGEA6 MAGEA9B MAGEC1 MMP13 MS4A15 MUC2 MUC5AC NKX2-2 NXPH1 OR1F1 OR56A3 PAGE2 PRSS1 S100P SIX3 SOHLH1 SOX11 SPINK4 TBX10 TCHHL1 TEX19 TRIM15 ZFP42 ZNF716

Column: JCMM-27-1708-s001.xlsx-Sheet_1-BRCA_AND_UCS_NOT_CESC_NOT_UCEC
Caption: As shown in Figure 1A and Table **S1**  Table S1:  Click here for additional data file
Genes (5): COL11A1 FOXJ1 MISP NKAIN1 RIMS4

Column: JCMM-27-1708-s001.xlsx-Sheet_1-CESC_AND_UCEC_NOT_BRCA_NOT_UCS
Caption: As shown in Figure 1A and Table **S1**  Table S1:  Click here for additional data file
Genes (175): ABCA12 AKR1B10 AKR1B15 ALDH3B2 AMH AMTN ANKRD22 ANKRD34B AQP6 ARHGAP40 ATP12A AUNIP B4GALNT2 C1QL4 C5orf46 CA2 CALML3 CCL18 CKMT1B CLCA2 CLCA4 CLDN14 CLSPN CYP2C18 DIAPH3 DLL3 DLX2 DLX3 DMRTA2 DSG3 DSG4 E2F2 E2F7 ELF5 ERCC6L ERFE ESCO2 F12 FEZF1 FGF19 FIBCD1 FOXA1 FOXE1 FOXI3 FSTL4 GAD1 GALR2 GCGR GFY GJB4 GJB5 GLDC GPR15LG GPR87 GRHL3 GRIN1 GRIN2D GSDMC H2AC21 H2BC13 HASPIN HOXC13 HTR3A IGFL1 IL36G IL36RN INA ISL2 KCNS1 KIF18A KLC3 KLK12 KLRG2 KNL1 KRT14 KRT15 KRT16 KRT3 KRT31 KRT33A KRT5 KRT6A KRT6B KRT6C KRT77 KRT78 KRT79 KRT83 KRT84 KRTAP4-1 LBX2 LGALS7 LGALS7B LHX5 LIPG LIPM LY6D MESP2 MIOX MMP12 MROH2A MSMB MT1H MTFR2 MYEOV NCCRP1 NECTIN4 NKX1-2 NKX2-5 NKX2-8 NLRP7 NR2E1 NWD2 ONECUT3 ORC1 OTX1 OVOL1 PADI1 PADI3 PAX9 PCSK9 PHLDA2 PKP1 PLA2G2F PLA2G3 PLA2G4F POLQ PRSS3 PRSS56 PSORS1C2 RAET1L RHBG RHCG RHOV ROS1 RPTN RUMY3 S100A8 S100A9 SACK1C SCEL SERPINB13 SERPINB3 SERPINB5 SFN SLC10A4 SLURP1 SOX21 SP8 SPINK5 SPINK6 SPINK7 SPRR1A SPRR1B SPRR2A SPRR2D SPRR2E SPRR2G SPRR3 SRMS SULT2B1 SYT8 TERT TGM5 TLX2 TMPRSS11D TMPRSS11E TMPRSS13 TTC6 UGT1A6 UPK2 VAV3 ZIC2 ZNF750 ZYG11A

Column: JCMM-27-1708-s001.xlsx-Sheet_1-CESC_AND_UCS_NOT_BRCA_NOT_UCEC
Caption: As shown in Figure 1A and Table **S1**  Table S1:  Click here for additional data file
Genes (67): APOC1 BARX2 BCL11A BLM CDC25A CDH1 CDKN3 CENPM CENPN CENPU CKS2 CLDN4 DBNDD1 EFNA3 EGFL6 ERBB3 ESRP1 FNDC10 FXYD3 GGH GINS1 GINS2 HK2 HMGA1 IGLON5 IGSF9 INAVA IQANK1 JPT1 KIF11 KIF15 LAD1 LAMB3 LARGE2 LMNB1 LYPD1 MAD2L1 MAL2 MCM2 MYH14 MYO5B NETO2 NUP210 ORC6 PODXL2 PPP1R14C PRR11 PSAT1 RAB25 RAC3 RAD51 RAD51AP1 RIPK4 RMI2 S100A14 SACK1H SIX2 SLC7A5 SMPDL3B SOX9 SPP1 SUSD4 TLCD1 TREM2 TRIP13 TYMS WNT10A

Column: JCMM-27-1708-s001.xlsx-Sheet_1-UCEC_AND_UCS_NOT_BRCA_NOT_CESC
Caption: As shown in Figure 1A and Table **S1**  Table S1:  Click here for additional data file
Genes (16): AQP5 BARX1 CHRNA1 COL26A1 CRABP1 HOXB9 KANK4 LCN2 NKAIN4 NKD2 NOTUM PRSS8 SIX1 SST TMPRSS4 ZIC1

Column: JCMM-27-1708-s001.xlsx-Sheet_1-BRCA_AND_CESC_AND_UCEC_NOT_UCS
Caption: As shown in Figure 1A and Table **S1**  Table S1:  Click here for additional data file
Genes (65): ADAMDEC1 CALML5 CAMP CASP14 CCR8 CDCA3 CEACAM6 CRYBG2 DMBX1 DQX1 FAM25A GBX2 GNG13 GNGT1 H1-5 H2AC13 H2AC14 H2AC16 H2AC17 H2AC7 H2BC10 H2BC14 H2BC17 H2BC7 H2BC9 H3C10 H3C12 H3C7 H3C8 H4C4 HAPLN1 HMX2 HORMAD1 IBSP ISG15 IVL KIF14 KISS1R KRT75 LHX2 MAB21L4 MAGEA1 MAGEA4 MAGEC2 MNX1 MUC21 NEIL3 ONECUT2 OR2B6 PDX1 PGLYRP3 POU4F1 PRDM13 RAB26 RIPPLY3 RTBDN S100A7 S100A7A SBSN SPDYC TLX1 TLX3 ULBP1 VAX1 ZIC5

Column: JCMM-27-1708-s001.xlsx-Sheet_1-BRCA_AND_CESC_AND_UCS_NOT_UCEC
Caption: As shown in Figure 1A and Table **S1**  Table S1:  Click here for additional data file
Genes (8): CDK1 DTL FABP6 HMMR KREMEN2 NUSAP1 TNNT1 UBE2T

Column: JCMM-27-1708-s001.xlsx-Sheet_1-BRCA_AND_UCEC_AND_UCS_NOT_CESC
Caption: As shown in Figure 1A and Table **S1**  Table S1:  Click here for additional data file
Genes (9): CLDN6 COL2A1 DPYSL5 FBN2 KIF1A PRAC2 PRAME SYT13 TNNI3

Column: JCMM-27-1708-s001.xlsx-Sheet_1-CESC_AND_UCEC_AND_UCS_NOT_BRCA
Caption: As shown in Figure 1A and Table **S1**  Table S1:  Click here for additional data file
Genes (42): BUB1B CCNB1 CCNE1 CDC45 CDCA2 CDKN2A CDT1 CTSV DEPDC1B DLX4 DUSP9 E2F1 ECE2 ESPL1 HMGA2 IGF2BP3 KRT17 MMP9 MND1 MT1G NCAPH NEK2 NXPH4 OIP5 PI3 PITX2 POC1A RAD54L RECQL4 S100A2 SAPCD2 SBK1 SDC1 SEPTIN3 SHCBP1 SPAG5 SPC25 TACC3 TEDC2 TFAP2A TTK ZWINT

Column: JCMM-27-1708-s001.xlsx-Sheet_1-BRCA_AND_CESC_AND_UCEC_AND_UCS; JCMM-27-1708-s004.txt--Unnamed_0
Caption: As shown in Figure 1A and Table **S1**  Table S1:  Click here for additional data file
Genes (62): ANLN ASF1B ASPM AURKA AURKB BIRC5 BUB1 CA9 CCNB2 CDC20 CDC25C CDC6 CDCA5 CDCA8 CENPA CENPF CEP55 CILP2 CKAP2L DEPDC1 DLGAP5 EXO1 FOXM1 GTSE1 HJURP HOXB13 IGF2BP1 IQGAP3 KIF18B KIF20A KIF2C KIF4A KIFC1 MCM10 MELK MKI67 MMP1 MYBL2 NCAPG NMU NUF2 PBK PCLAF PIMREG PITX1 PKMYT1 PLK1 PTTG1 RRM2 SACK1D SGO1 SKA1 SKA3 SPC24 TK1 TOP2A TPX2 TROAP TUBB3 UBE2C UHRF1 ZNF695

Column: JCMM-27-1708-s013.txt--gene_name
Caption: of the DEGs (cancer tissue vs normal tissue) of BRCA (Table S2), CESC (Table **S3**)  Table S3:  Click here for additional data file
Genes (994): A2ML1 A3GALT2 ABCA12 ABCA13 ABCA7 ABCC11 ABTB3 ACBD7 ACP3 ACP7 ADAMDEC1 ADGRD2 ADGRF1 ADGRF4 ADGRG5 ADGRV1 ADH7 ADRB1 ADTRP AIM2 AKR1B10 AKR1B15 AKR7A3 ALDH3B2 ALOX12B ALOX15 ALOX15B ALOXE3 AMH AMTN ANKRD18A ANKRD18B ANKRD2 ANKRD22 ANKRD34B ANLN ANO9 ANXA8 ANXA8L1 APOBEC3A APOBEC3B APOC1 APOC2 AQP3 AQP6 ARHGAP11A ARHGAP40 ARHGAP8 ARHGEF16 ARL14 ARSF ASF1B ASPM ATAD2 ATP12A ATP13A5 ATP1A3 ATP6V0D2 AUNIP AURKA AURKB B3GNT4 B4GALNT2 BAIAP2L1 BARX2 BBOX1 BCL11A BCL11B BCL2L10 BCL2L2-PABPN1 BICDL1 BIRC5 BLM BLNK BMAL2 BNC1 BNIPL BORA BRCA1 BRCA2 BRIP1 BRME1 BUB1 BUB1B C10orf67 C12orf56 C1QL4 C1orf116 C1orf74 C2CD4D C3orf52 C5orf46 C6orf132 CA2 CA9 CAGE1 CALML3 CALML5 CAMK2N2 CAMP CAPN14 CAPNS2 CARD14 CASP14 CBLC CBY2 CCDC150 CCDC177 CCL18 CCNA2 CCNB1 CCNB2 CCNE1 CCNE2 CCNF CCNI2 CCNP CCR8 CD1A CDC20 CDC25A CDC25C CDC42BPG CDC45 CDC6 CDC7 CDCA2 CDCA3 CDCA5 CDCA7 CDCA8 CDCP1 CDH1 CDHR2 CDK1 CDKN2A CDKN2B CDKN3 CDT1 CEACAM6 CEL CELSR2 CELSR3 CENPA CENPE CENPF CENPI CENPK CENPM CENPN CENPU CEP55 CERS3 CFAP144 CFAP20DC CGN CHI3L1 CHIT1 CHMP4C CHRNA9 CHRNB4 CILP2 CIMAP2 CIP2A CKAP2L CKMT1A CKMT1B CKS2 CLCA2 CLCA4 CLDN14 CLDN4 CLEC2A CLIC3 CLMB CLSPN CNFN CNGB1 CNIH2 CNKSR1 COL17A1 COL7A1 COX6B2 COXFA4L3 CPNE7 CREG2 CRYBA2 CRYBG1 CRYBG2 CSF2 CST6 CSTA CTAGE4 CTAGE9 CTSV CWH43 CXCL10 CXCL11 CXCL13 CXCL9 CYP27B1 CYP2C18 CYP2J2 CYP2S1 CYP4F11 CYP4F3 CYP4F8 CYP4Z1 CYSRT1 DAPL1 DBNDD1 DDIAS DDN DEPDC1 DEPDC1B DEPDC7 DHCR24 DIAPH3 DISP3 DLEU7 DLGAP5 DLL3 DLX2 DLX3 DLX4 DMBX1 DMRT2 DMRTA2 DNA2 DNAH11 DNAH3 DNAH5 DPF1 DQX1 DRAXIN DSC2 DSC3 DSG1 DSG2 DSG3 DSG4 DSP DTL DUOX1 DUOX2 DUOXA1 DUSP9 E2F1 E2F2 E2F7 E2F8 ECE2 ECT2 EDARADD EFNA3 EGFL6 EHF ELF5 ELOVL3 EME1 EMX1 EN2 EPGN EPHA1 EPHA10 EPHX3 EPN3 ERBB3 ERCC6L ERFE ERVMER34-1 ESCO2 ESPL1 ESRP1 ESRP2 EVPL EVPLL EXD1 EXO1 EZH2 F12 F2RL1 FABP5 FABP6 FADS6 FAM111B FAM222A FAM25A FANCA FANCB FANCD2 FANCD2OS FANCI FAT2 FBXL16 FBXW10B FBXW12 FEN1 FERMT1 FETUB FEZF1 FFAR4 FGF11 FGF19 FGFR3 FGG FIBCD1 FKBP6 FNDC10 FOXA1 FOXD1 FOXE1 FOXE3 FOXI3 FOXM1 FOXN1 FOXQ1 FRMD5 FRMPD2 FSTL4 FXYD3 GABRA3 GABRE GABRP GABRQ GAD1 GAD2 GALR2 GAST GATA3 GBP5 GBP6 GBX2 GCGR GCSAM GEN1 GFY GGH GINS1 GINS2 GINS4 GJB2 GJB3 GJB4 GJB5 GJB6 GLDC GNG13 GNGT1 GPA33 GPR15LG GPR19 GPR87 GPRIN1 GPRIN2 GRAMD2A GRB14 GRB7 GREP1 GRHL1 GRHL2 GRHL3 GRIN1 GRIN2D GRP GSDMC GTSE1 GUCY2D GZMB H1-3 H1-4 H1-5 H2AC11 H2AC13 H2AC14 H2AC16 H2AC17 H2AC21 H2AC7 H2BC10 H2BC11 H2BC13 H2BC14 H2BC17 H2BC18 H2BC4 H2BC7 H2BC8 H2BC9 H3C10 H3C12 H3C7 H3C8 H4C14 H4C4 H4C5 HAP1 HAPLN1 HAS3 HASPIN HCAR2 HCAR3 HELLS HEPHL1 HES2 HJURP HK2 HLA-DQA2 HLA-DQB2 HMGA1 HMGA2 HMMR HMSD HMX2 HOOK1 HORMAD1 HOXA1 HOXB1 HOXB13 HOXC13 HPDL HR HRK HROB HS3ST6 HSPA4L HTR3A IBSP IDO2 IFNE IFNG IGF2BP1 IGF2BP3 IGFL1 IGLON5 IGSF3 IGSF9 IL12RB2 IL1A IL1RN IL20RB IL21R IL22RA1 IL23A IL31RA IL32 IL36A IL36G IL36RN IL37 IL40 INA INAVA IQANK1 IQGAP3 IRF6 IRX2 IRX4 IRX5 ISG15 ISL2 ITGA2 ITGB6 ITIH6 ITLN2 ITPKA ITPR3 IVL JPT1 KASH5 KCNA7 KCNC3 KCNG3 KCNK13 KCNS1 KDF1 KIAA1549L KIF11 KIF14 KIF15 KIF18A KIF18B KIF20A KIF23 KIF2C KIF4A KIFC1 KIR2DL4 KISS1R KLC3 KLF1 KLF5 KLHDC7B KLHL35 KLK12 KLK13 KLK6 KLRF2 KLRG2 KNL1 KNTC1 KPNA7 KREMEN2 KRT13 KRT14 KRT15 KRT16 KRT17 KRT19 KRT3 KRT31 KRT33A KRT4 KRT5 KRT6A KRT6B KRT6C KRT74 KRT75 KRT77 KRT78 KRT79 KRT80 KRT81 KRT83 KRT84 KRT86 KRT9 KRTAP4-1 KRTDAP KSR2 LAD1 LAIR2 LAMB3 LAMC2 LAMP3 LARGE2 LBX2 LCE1C LDHC LGALS7 LGALS7B LGALS9B LGALS9C LHX2 LHX5 LIPG LIPH LIPM LMNB1 LPAR3 LPAR5 LRRC8E LTA LTB4R LTB4R2 LY6D LY6G6C LY6K LYPD1 LYPD3 LYPD5 MAB21L3 MAB21L4 MAD2L1 MAGEA1 MAGEA4 MAGEC2 MAJIN MAL2 MAP3K9 MAPK13 MARVELD3 MCIDAS MCM10 MCM2 MCM4 MELK MEP1A MESP2 MIOX MIP MKI67 MKRN2OS MMP1 MMP10 MMP11 MMP12 MMP3 MMP9 MND1 MNX1 MOCOS MREG MRLN MROH2A MROH6 MSMB MST1R MT1G MT1H MTFR2 MUC15 MUC21 MYB MYBL2 MYCL MYEOV MYH14 MYH15 MYO3A MYO5B NCAPG NCAPH NCCRP1 NECTIN1 NECTIN4 NEFH NEIL3 NEK2 NETO2 NEURL3 NGB NHERF1 NHLH2 NIPAL1 NKPD1 NKX1-2 NKX2-5 NKX2-8 NLRP2 NLRP7 NMU NOD2 NR2E1 NRG4 NT5DC4 NTF4 NUAK2 NUF2 NUP210 NUSAP1 NWD1 NWD2 NXPH4 OAS1 OAS2 OAS3 OASL OCLN OIP5 OLR1 ONECUT2 ONECUT3 OR2B6 ORC1 ORC6 OTOP3 OTX1 OVOL1 OVOL3 PABPC1L PADI1 PADI3 PAK6 PAQR4 PAX5 PAX7 PAX9 PBK PCLAF PCP2 PCSK9 PDX1 PERP PGLYRP3 PGLYRP4 PHLDA2 PI3 PIF1 PIMREG PITX1 PITX2 PKD2L1 PKMYT1 PKP1 PKP3 PLA2G2F PLA2G3 PLA2G4D PLA2G4E PLA2G4F PLA2G7 PLAC1 PLAU PLCH2 PLCXD2 PLEK2 PLEKHG6 PLEKHH1 PLEKHN1 PLK1 PLK4 PMAIP1 PNPLA1 PNPLA3 POC1A PODXL2 POF1B POLE2 POLQ POU2AF2 POU2F3 POU4F1 PPP1R13L PPP1R14C PRAC1 PRC1 PRDM13 PRODH PROM2 PRR11 PRRG4 PRSS21 PRSS27 PRSS3 PRSS56 PSAPL1 PSAT1 PSG4 PSORS1C2 PTPRZ1 PTTG1 RAB19 RAB25 RAB26 RAB27B RAB3B RAC3 RACGAP1 RAD51 RAD51AP1 RAD51AP2 RAD54L RAET1E RAET1G RAET1L RAPGEFL1 RASEF RASSF10 RBBP8NL RDH12 RDM1 RECQL4 RGS20 RGS9BP RHBDL2 RHBG RHCG RHOV RIPK4 RIPPLY3 RMI2 RNASE7 RNF222 RNF225 ROS1 RPTN RRM2 RTBDN RTKN2 RUFY4 RUMY1 RUMY2 RUMY3 RUMY4 RYR1 S100A14 S100A2 S100A7 S100A7A S100A8 S100A9 S1PR5 SACK1A SACK1B SACK1C SACK1D SACK1F SACK1H SALL4 SAPCD2 SBK1 SBSN SCD SCEL SDC1 SEPTIN3 SERPINB11 SERPINB13 SERPINB2 SERPINB3 SERPINB4 SERPINB5 SFN SGO1 SH2D3A SH3RF2 SHCBP1 SHOC1 SIX2 SKA1 SKA3 SLC10A4 SLC12A8 SLC1A3 SLC26A9 SLC27A2 SLC28A3 SLC2A1 SLC34A1 SLC37A2 SLC39A2 SLC44A5 SLC47A2 SLC52A1 SLC6A11 SLC7A5 SLFN13 SLURP1 SMC1B SMC4 SMCO2 SMIM45 SMPDL3B SOWAHB SOX2 SOX21 SOX30 SOX9 SP8 SP9 SPAG17 SPAG5 SPATA32 SPC24 SPC25 SPDYC SPINK5 SPINK6 SPINK7 SPP1 SPRR1A SPRR1B SPRR2A SPRR2D SPRR2E SPRR2F SPRR2G SPRR3 SPRR4 SPTSSB SRMS SSTR5 ST6GALNAC2 ST8SIA2 STEAP1B STIL STK31 STON2 STRC STRIP2 STX19 STYK1 SULT1E1 SULT2B1 SUSD4 SYCE2 SYCP2 SYNGR3 SYNGR4 SYT12 SYT8 SYTL1 TACC3 TACSTD2 TBR1 TBX4 TCF24 TCHH TCP11 TDO2 TDRD5 TEDC2 TERT TESMIN TEX101 TFAP2A TFR2 TGFA TGM1 TGM5 THEM5 TICRR TIMELESS TINCR TK1 TLCD1 TLCD3B TLX1 TLX2 TLX3 TM4SF19 TM4SF5 TMEM154 TMEM171 TMEM184A TMEM238 TMEM270 TMEM40 TMEM45B TMEM52B TMEM63C TMEM79 TMPRSS11A TMPRSS11B TMPRSS11D TMPRSS11E TMPRSS11F TMPRSS13 TMPRSS7 TNF TNNI2 TNNT1 TNNT2 TNS4 TONSL TOP2A TP53AIP1 TP63 TP73 TPX2 TREM2 TRIM29 TRIM7 TRIP13 TROAP TRPV3 TRPV4 TRPV6 TSACC TSTD1 TTC22 TTC6 TTK TUBB3 TYMP TYMS UBE2C UBE2T UCN2 UGT1A10 UGT1A6 UGT1A7 UHRF1 ULBP1 ULBP2 ULBP3 UMODL1 UPK2 VAV3 VAX1 VSNL1 WDR62 WDR76 WFDC5 WNK4 WNT10A WNT3A WNT7B WNT8B XRCC2 YBX2 ZFR2 ZIC2 ZIC5 ZNF296 ZNF367 ZNF488 ZNF683 ZNF695 ZNF750 ZWINT ZYG11A

Column: JCMM-27-1708-s007.txt--gene_name
Caption: through the comparison of the DEGs (cancer tissue vs normal tissue) of BRCA (Table **S2**)  Table S2:  Click here for additional data file
Genes (447): A2ML1 ACAN ACOD1 ACTL8 ADAMDEC1 ADAMTS14 ADAMTS20 ADGRF4 ALPP AMER3 ANLN APOBEC4 ARTN ASCL1 ASF1B ASIC5 ASPM ASZ1 ATP1A3 AURKA AURKB BEX1 BIRC5 BMPR1B BPIFA1 BPIFA2 BPIFB1 BPIFB6 BRINP3 BUB1 CA9 CACNG6 CALML5 CAMK2N2 CAMP CAPSL CARTPT CASP14 CBLN2 CCDC187 CCDC60 CCDC78 CCDC92B CCKBR CCL11 CCL7 CCN4 CCNB2 CCNP CCR8 CD177 CD1A CDC20 CDC20B CDC25C CDC6 CDCA3 CDCA5 CDCA8 CDH7 CDK1 CDK5R2 CEACAM5 CEACAM6 CELF3 CEMIP CENPA CENPF CEP55 CFAP47 CFHR4 CGA CHGA CHGB CHRNA6 CHRNA9 CIB3 CILP2 CIMIP1 CKAP2L CLDN25 CLDN6 CLEC3A CLEC5A CLPS CLPSL2 CNGA2 CNIH2 CNTNAP2 COL11A1 COL22A1 COL2A1 COL6A5 COMP COX7B2 CPB1 CPLX2 CRCT1 CRISP3 CRYBA2 CRYBG2 CSAG1 CSAG2 CSAG3 CSMD3 CST1 CST2 CST4 CST5 CSTL1 CT45A1 CT45A10 CT83 CXCL10 CXCL11 CXCL9 CYP2B6 DCAF4L2 DCAF8L2 DEFB126 DEPDC1 DIO1 DLGAP5 DMBX1 DMP1 DMRT1 DPYSL5 DQX1 DTL DYDC1 E2F8 EEF1A2 EFNA2 EIF4E1B EMX1 EPHA8 EPO EPYC ERVV-1 ERVV-2 EXO1 FABP6 FAM25A FBN2 FCRL4 FGF21 FGF5 FOXD3 FOXG1 FOXJ1 FOXM1 FTHL17 GABBR2 GABRA1 GABRA3 GABRA5 GABRD GABRG2 GABRQ GAL3ST2 GATA4 GATA5 GBX2 GJB2 GLYATL3 GNG13 GNGT1 GPR139 GPR26 GRIA2 GRM4 GTSE1 H1-3 H1-5 H1-6 H2AC13 H2AC14 H2AC16 H2AC17 H2AC4 H2AC7 H2BC10 H2BC14 H2BC17 H2BC26 H2BC3 H2BC6 H2BC7 H2BC9 H3C10 H3C11 H3C12 H3C4 H3C7 H3C8 H3Y1 H4C1 H4C4 H4C5 HAGHL HAPLN1 HCN2 HHIPL2 HJURP HMMR HMX2 HMX3 HORMAD1 HOXB13 HOXC11 HOXC12 HSD17B6 HTR1D HTR1E IBSP IFNB1 IFNL1 IFNL2 IFNL3 IGF2BP1 IGFL2 IGFL3 IL17REL IL19 IL20 IL21 INHBA INSM1 INSYN2A IQGAP3 ISG15 ITIH1 ITPKA IVL KCNF1 KCNH1 KCNJ3 KIF14 KIF18B KIF1A KIF20A KIF2C KIF4A KIFC1 KISS1R KLHL1 KLK4 KREMEN2 KRT20 KRT34 KRT37 KRT75 LCN1 LHFPL5 LHX1 LHX2 LHX9 LIN28A LIN28B LRRC15 LRTM2 LYZL2 MAB21L4 MAFA MAGEA1 MAGEA10 MAGEA12 MAGEA3 MAGEA4 MAGEA6 MAGEA9B MAGEC1 MAGEC2 MARCHF4 MCM10 MELK MISP MKI67 MMP1 MMP10 MMP13 MNX1 MS4A15 MS4A8 MSLN MUC13 MUC19 MUC2 MUC21 MUC5AC MYBL2 MYT1 NAT1 NAT16 NBPF4 NBPF6 NCAN NCAPG NDC80 NDST4 NEIL3 NELL1 NELL2 NEURL1 NGB NKAIN1 NKX2-2 NKX2-3 NMU NPW NSG2 NT5DC4 NTMT2 NUF2 NUSAP1 NXPH1 OLFM3 ONECUT2 OR1F1 OR2B6 OR56A3 ORM1 ORM2 OTOR PAGE2 PAX1 PAX7 PBK PCLAF PCSK1 PDX1 PGK2 PGLYRP3 PGLYRP4 PIMREG PITX1 PKMYT1 PLAC1 PLK1 PLPP4 PLPPR5 PNLIPRP2 PNMA6E POTEC POU4F1 PPP2R2C PRAC2 PRAME PRDM13 PRLH PRR27 PRSS1 PRSS33 PRSS41 PSAPL1 PTTG1 PVALB PYDC1 RAB26 RAMP1 RDM1 REG1A RIIAD1 RIMS4 RIPPLY3 RRM2 RTBDN S100A7 S100A7A S100P SACK1D SBK2 SBSN SCT SGO1 SIX3 SKA1 SKA3 SLC22A24 SLC24A2 SLC30A8 SLC5A8 SLC6A4 SMIM32 SOHLH1 SOX11 SOX2 SPANXB1 SPC24 SPDYC SPINK4 SSX1 STRA8 SYNGR3 SYNGR4 SYT13 SYT5 TBX10 TCF24 TCHHL1 TCL1B TDO2 TEX19 TFR2 TGFBR3L TH TK1 TLX1 TLX3 TMEM145 TMEM151A TMEM179 TMEM215 TMEM270 TMEM82 TNNI3 TNNT1 TOP2A TPTE TPX2 TRH TRIM15 TROAP TRPA1 TUBA3C TUBA3D TUBA3E TUBB3 TYRP1 UBE2C UBE2T UHRF1 ULBP1 UNC13A VAX1 VGF VRTN VSTM2A WT1 XIRP1 XKR7 ZDHHC22 ZFP42 ZIC5 ZNF695 ZNF716 ZP4

Column: JCMM-27-1708-s011.txt--gene_name
Caption: tissue of BRCA (Table S2), CESC (Table S3), UCEC (Table S4) and UCS (Table **S5**)  Table S5:  Click here for additional data file
Genes (313): AGR2 ANLN AP1M2 APBA2 APLP1 APOC1 APOE AQP5 ARL4C ASF1B ASPM AURKA AURKB BARX1 BARX2 BCL11A BIRC5 BLM BMP7 BUB1 BUB1B C19orf33 CA9 CACNG4 CAMSAP3 CBX2 CCNB1 CCNB2 CCNE1 CD24 CDC20 CDC25A CDC25C CDC45 CDC6 CDCA2 CDCA5 CDCA8 CDH1 CDH2 CDK1 CDKN2A CDKN3 CDT1 CENPA CENPF CENPM CENPN CENPU CEP55 CERS1 CHEK1 CHODL CHRNA1 CILP2 CKAP2L CKS2 CLDN3 CLDN4 CLDN6 CLDN7 CLUL1 COL11A1 COL26A1 COL2A1 COL9A3 CRABP1 CRABP2 CRISPLD1 CTHRC1 CTSV CXCL14 DBNDD1 DEPDC1 DEPDC1B DLGAP5 DLK1 DLX4 DLX5 DLX6 DNAH14 DPYSL5 DTL DUSP9 E2F1 ECE2 EDN3 EFNA3 EGFL6 ELF3 ENC1 EPCAM EPHB2 ERBB3 ESM1 ESPL1 ESPN ESRP1 ETV4 EXO1 EYA1 FABP6 FBN2 FNDC10 FOLR1 FOXJ1 FOXM1 FSCN1 FSD1 FXYD3 GAL GALNT14 GGH GINS1 GINS2 GPC3 GTSE1 HJURP HK2 HMGA1 HMGA2 HMGB3 HMMR HOXB13 HOXB9 IDO1 IGF2 IGF2BP1 IGF2BP3 IGLON5 IGSF9 IL4I1 INAVA IQANK1 IQGAP3 JPT1 KANK4 KAZALD1 KIF11 KIF15 KIF18B KIF1A KIF20A KIF2C KIF4A KIFC1 KPNA2 KREMEN2 KRT17 KRT18 KRT7 KRT8 LAD1 LAMB3 LAMP5 LARGE2 LCN2 LGR5 LMNB1 LYPD1 LYPD6B MAD2L1 MAL2 MAP2K6 MCM10 MCM2 MDFI MELK MEST MEX3A MISP MKI67 MMP1 MMP9 MND1 MT1F MT1G MTFP1 MYBL2 MYH14 MYL11 MYO5B MYOG NCAPG NCAPH NEK2 NETO2 NICOL1 NKAIN1 NKAIN4 NKD2 NMU NOTUM NPTX2 NUF2 NUP210 NUSAP1 NXPH4 OIP5 ORC6 PAFAH1B3 PBK PCLAF PEG10 PI3 PIMREG PITX1 PITX2 PKMYT1 PLEKHG4B PLK1 PNMA3 POC1A PODXL2 PPP1R14C PPP1R1B PRAC2 PRAME PROM1 PRR11 PRSS8 PSAT1 PTTG1 PYCR1 RAB25 RAC3 RAD51 RAD51AP1 RAD54L RAP1GAP RCOR2 RECQL4 RIMS4 RIPK4 RMI2 RRM2 S100A1 S100A14 S100A2 SACK1D SACK1H SAPCD2 SBK1 SCX SDC1 SEPTIN3 SERINC2 SEZ6L2 SGO1 SHCBP1 SHISA2 SIX1 SIX2 SKA1 SKA3 SLC12A5 SLC25A10 SLC29A4 SLC34A2 SLC7A5 SLPI SMIM22 SMPDL3B SOSTDC1 SOX9 SPAG5 SPC24 SPC25 SPINT1 SPINT2 SPP1 SPTBN2 SST ST14 STRA6 SUSD4 SYT13 TACC3 TEDC2 TFAP2A TK1 TLCD1 TMPRSS4 TMSB15A TMT1B TNNI1 TNNI3 TNNT1 TOP2A TPX2 TREM2 TRIP13 TROAP TSPAN33 TTK TUBB2B TUBB3 TYMS UBE2C UBE2S UBE2T UCHL1 UCP2 UHRF1 VTCN1 WFDC2 WIF1 WNT10A WWC1 ZACN ZIC1 ZNF695 ZWINT

Column: JCMM-27-1708-s009.txt--gene_name
Caption: (cancer tissue vs normal tissue) of BRCA (Table S2), CESC (Table S3), UCEC (Table **S4**)  Table S4:  Click here for additional data file
Genes (764): ABCA12 ACTL8 ADAM18 ADAM2 ADAMDEC1 ADM2 AKR1B10 AKR1B15 ALDH3B2 ALPG ALPI ALPP AMBN AMBP AMH AMTN ANKRD22 ANKRD34B ANKS4B ANLN ANPEP AOC1 APOBEC1 AQP12A AQP12B AQP5 AQP6 ARHGAP40 ARHGDIG ARSH ASF1B ASPM ATOH1 ATP12A ATP4A ATP6V0A4 AUNIP AURKA AURKB AVPR1B B3GNT3 B4GALNT2 BARX1 BEST3 BHLHA15 BIRC5 BMP5 BPIFA1 BPIFB2 BPIFB3 BPIFB4 BPIFB6 BSX BTBD17 BUB1 BUB1B C19orf84 C1QL2 C1QL4 C2orf72 C3orf85 C5orf46 C6orf15 CA2 CA6 CA9 CACNA1S CACNG5 CALB1 CALCA CALCB CALML3 CALML5 CAMKV CAMP CAPN13 CARD18 CASP14 CCDC185 CCL18 CCNB1 CCNB2 CCNE1 CCR8 CD8B2 CDC20 CDC20B CDC25C CDC45 CDC6 CDCA2 CDCA3 CDCA5 CDCA8 CDH18 CDH9 CDK5R2 CDKN2A CDT1 CDX2 CEACAM5 CEACAM6 CEACAM7 CENPA CENPF CEP55 CFHR4 CGA CGB2 CGB3 CGB5 CHAT CHGA CHRNA1 CILP2 CKAP2L CKMT1B CLCA2 CLCA4 CLDN14 CLDN17 CLDN19 CLDN6 CLPSL1 CLPSL2 CLRN3 CLSPN CNGA2 COL26A1 COL2A1 COL9A1 COX7B2 CPA4 CPLX2 CPN1 CRABP1 CRH CRNN CRYBA4 CRYBG2 CRYGB CRYGC CSAG2 CSN2 CSPG5 CST1 CST2 CST4 CSTL1 CT45A1 CT45A10 CT83 CTCFL CTSV CXCL17 CXCL5 CYP26A1 CYP2B6 CYP2C18 CYP2W1 DDC DEFA5 DEFA6 DEFB126 DEFB4A DEPDC1 DEPDC1B DGKK DHRS2 DIAPH3 DKK1 DKK4 DLGAP5 DLL3 DLX1 DLX2 DLX3 DLX4 DMBX1 DMRT1 DMRT3 DMRTA2 DPEP1 DPPA2 DPYSL5 DQX1 DSG3 DSG4 DUSP9 E2F1 E2F2 E2F7 ECE2 EEF1A2 ELF5 EN1 EPHA8 EPS8L3 ERCC6L EREG ERFE ERMN ERN2 ERVV-2 ESCO2 ESPL1 EXO1 F12 FABP1 FABP7 FABP9 FAM163B FAM25A FAM3D FBN2 FEZF1 FEZF2 FGF19 FGF20 FGF21 FGF3 FGF4 FGF8 FGFBP1 FIBCD1 FOLR3 FOXA1 FOXB1 FOXE1 FOXF2 FOXG1 FOXH1 FOXI1 FOXI3 FOXM1 FRG2 FSTL4 FUT3 GABRG2 GAD1 GALR2 GBX2 GC GCGR GDF15 GFRA3 GFRA4 GFY GJB4 GJB5 GLDC GLP1R GLYATL2 GLYATL3 GNG13 GNGT1 GP2 GPR158 GPR15LG GPR87 GPX2 GRHL3 GRIN1 GRIN2B GRIN2D GSDMC GTSE1 GTSF1L GUCA2B H1-5 H2AC12 H2AC13 H2AC14 H2AC16 H2AC17 H2AC21 H2AC4 H2AC7 H2BC10 H2BC13 H2BC14 H2BC17 H2BC7 H2BC9 H2BW1 H3C10 H3C11 H3C12 H3C4 H3C7 H3C8 H3Y1 H4C1 H4C4 H4C8 HAND1 HAPLN1 HASPIN HAVCR1 HBQ1 HGD HJURP HMGA2 HMGCS2 HMX1 HMX2 HMX3 HORMAD1 HOXB13 HOXB9 HOXC12 HOXC13 HOXD13 HP HRH3 HTR2C HTR3A HTR6 IBSP IFI6 IGF2BP1 IGF2BP3 IGFL1 IGSF23 IL19 IL36B IL36G IL36RN INA INSL4 INSL6 INSM1 IQGAP3 ISG15 ISL2 ISX ITIH1 IVL IYD JSRP1 KANK4 KCNJ15 KCNK9 KCNS1 KIF14 KIF18A KIF18B KIF1A KIF20A KIF2C KIF4A KIF4B KIFC1 KISS1R KLC3 KLHL1 KLK12 KLRG2 KNG1 KNL1 KRT14 KRT15 KRT16 KRT17 KRT27 KRT28 KRT3 KRT31 KRT33A KRT33B KRT38 KRT5 KRT6A KRT6B KRT6C KRT75 KRT77 KRT78 KRT79 KRT83 KRT84 KRTAP1-3 KRTAP11-1 KRTAP2-3 KRTAP3-1 KRTAP3-3 KRTAP4-1 KRTAP4-7 LAMA1 LBP LBX1 LBX2 LCN15 LCN2 LEFTY1 LGALS7 LGALS7B LGSN LHFPL5 LHX2 LHX3 LHX5 LIN28A LIN28B LIPG LIPK LIPM LMAN1L LMO1 LRP2 LRRC26 LRRC31 LRTM2 LTF LY6D LY6L LYPD8 LYZL2 MAB21L4 MAFA MAGEA1 MAGEA10 MAGEA11 MAGEA3 MAGEA4 MAGEA6 MAGEA9 MAGEA9B MAGEB2 MAGEC1 MAGEC2 MAL MCCD1 MCM10 MELK MESP1 MESP2 MIOX MKI67 MMP1 MMP12 MMP13 MMP9 MND1 MNX1 MROH2A MS4A15 MSMB MT1B MT1G MT1H MT3 MT4 MTFR2 MUC2 MUC21 MUC5AC MUC5B MUC7 MUCL1 MYBL2 MYBPHL MYCN MYEOV MYH7 MYOD1 NCAPG NCAPH NCCRP1 NECTIN4 NEIL3 NEK2 NEUROG1 NEUROG2 NEUROG3 NKAIN4 NKD2 NKX1-2 NKX2-1 NKX2-2 NKX2-5 NKX2-8 NKX6-2 NKX6-3 NLRP7 NMU NOTUM NQO1 NR0B2 NR2E1 NR5A1 NTSR1 NUF2 NWD2 NXPH1 NXPH4 NYAP2 OBP2B ODAM OIP5 OLFM4 OLIG1 OLIG3 ONECUT1 ONECUT2 ONECUT3 OPRK1 OPRPN OR1F1 OR1N1 OR2B6 OR56A3 OR5AU1 OR7E24 ORC1 OTOG OTOP1 OTOS OTX1 OTX2 OVOL1 PADI1 PADI3 PAGE1 PAGE2 PAGE2B PAX4 PAX9 PBK PCLAF PCSK9 PDCL2 PDIA2 PDX1 PDYN PF4V1 PGLYRP3 PHLDA2 PI3 PIGR PIMREG PITX1 PITX2 PKMYT1 PKP1 PLA2G2F PLA2G3 PLA2G4F PLEKHD1 PLK1 PMCH POC1A POLQ POTEH POU3F3 POU4F1 POU6F2 PRAC2 PRAME PRAMEF12 PRAP1 PRDM13 PRR20G PRR9 PRSS1 PRSS2 PRSS3 PRSS56 PRSS8 PSCA PSORS1C2 PTH2R PTTG1 RAB26 RAD54L RAET1L RAX RECQL4 REG4 RGR RHBG RHCG RHOV RIPPLY3 RLBP1 RNASE10 RNF183 ROS1 RPTN RRM2 RTBDN RUMY3 RXFP4 S100A2 S100A7 S100A7A S100A8 S100A9 S100G S100P SAA1 SAA2 SAA2-SAA4 SACK1C SACK1D SAGE1 SALL3 SAPCD2 SBK1 SBSN SCEL SCGB1A1 SCGB1D1 SCGB2A2 SCNN1B SDC1 SEMG2 SEPTIN14 SEPTIN3 SERPINB13 SERPINB3 SERPINB5 SEZ6L SFN SFTA2 SFTPB SGO1 SHCBP1 SHISA9 SIM1 SIX1 SIX3 SKA1 SKA3 SLC10A4 SLC12A3 SLC13A2 SLC14A2 SLC18A3 SLC22A31 SLC25A48 SLC30A2 SLC35D3 SLC38A8 SLC3A1 SLC5A12 SLC7A10 SLC9A4 SLCO1A2 SLCO1B3 SLCO6A1 SLURP1 SMIM24 SMR3A SMR3B SOHLH1 SOX11 SOX14 SOX21 SP8 SPAG5 SPC24 SPC25 SPDYC SPINK1 SPINK4 SPINK5 SPINK6 SPINK7 SPINK8 SPRR1A SPRR1B SPRR2A SPRR2D SPRR2E SPRR2G SPRR3 SRMS SST ST8SIA3 SULT2B1 SYT13 SYT8 TACC3 TBATA TBX10 TBX15 TBX20 TCHHL1 TEDC2 TERT TEX19 TEX55 TFAP2A TFAP2B TFCP2L1 TFDP3 TFF1 TFF3 TGM5 TGM7 TINAG TK1 TKTL1 TLX1 TLX2 TLX3 TMEM210 TMEM213 TMEM72 TMPRSS11D TMPRSS11E TMPRSS13 TMPRSS4 TNFRSF18 TNFSF11 TNNC1 TNNI3 TOP2A TPX2 TREML2 TRIM10 TRIM15 TRIM43 TRIM43B TRIM49 TROAP TRPC7 TTC6 TTK TUBB3 UBE2C UGT1A6 UGT2B4 UGT3A1 UGT3A2 UHRF1 ULBP1 UPK1B UPK2 VAV3 VAX1 VAX2 VIL1 VPREB1 VSIG1 WFDC12 WNT7A XAGE2 XDH ZAR1 ZFP42 ZIC1 ZIC2 ZIC3 ZIC4 ZIC5 ZNF280A ZNF679 ZNF695 ZNF716 ZNF750 ZWINT ZYG11A
